Paper: PMC4864047
Source: Rummagene, which extracts columns of genes from supplementary tables. Genes are given as human symbols even where the study used another organism, and not in the table's order.

Column: v1.xml-Table_1-Gene_name
Genes (29): DNAAF2, ODAD3, DNAAF19, RSPH9, DNAH11, DRC2, DNAL1, DNAH5, CCNO, SPAG1, MCIDAS, DNAAF4, DNAAF11, DNAI2, ODAD1, DNAAF3, CFAP298, DNAAF5, DNAI1, CCDC39, RSPH4A, DRC1, ODAD2, DNAAF1, CCDC40, ZMYND10, NME8, RSPH1, HYDIN
